Source: Rummagene, which extracts columns of genes from supplementary tables. Genes are given as human symbols even where the study used another organism, and not in the table's order.

Genes (8): F7, PLEKHM1, CD80, F5, ATP5PF, F3, F2, F8
Column: tg5c00038_si_001.pdf-0-Cell

Paper: PMC12371579
